Paper: PMC8960572
Source: Rummagene, which extracts columns of genes from supplementary tables. Genes are given as human symbols even where the study used another organism, and not in the table's order.

Column: 125_2022_Article_5652.nxml--Nearest_gene
Caption: the whole meta-analysis for all models are presented in ESM Fig. 1. Of these, 6**3**  The 76 genome-wide significant DMS for incident type 2 diabetes from meta-analysis based on five European discovery cohortsTXNIPABCG1SREBF1CPT1AAKAP1PHGDHC7orf50OLMALINCUFM1MAP4K2SLC9A3R1SYNGR1LPCAT1SLC1A5MYO5CCLUHLGALS3BPZNF710FER1L5METTL8TRIOTECPR1PNPOPOLNDENND3BCANZNF250LINC01132LOC283335PFKFB3NAP1L4CFL2LINC00649ADCY7ZNFX1KCNH6FLAD1KLF16MFAP4SLC9A1TLR9NFIASKIE2F4NFATC2IPMAN2A2SLC6A9MIR4689EP400DHCR24USP22CNPGATAD2BRNF157-AS1MGRN1ENPP4DOK1ENO2MCF2LPILRAANKS3DENND4BASPSCR1NRXN2B3GNTL1
Genes (59): ZNF250 GATAD2B LPCAT1 MAP4K2 DHCR24 MFAP4 DENND3 ZNF710 E2F4 MGRN1 TECPR1 BCAN METTL8 NFIA PNPO ENO2 ASPSCR1 EP400 SKI SREBF1 ANKS3 SLC6A9 DENND4B MAN2A2 KLF16 ADCY7 SLC9A1 PHGDH NAP1L4 ENPP4 NHERF1 MCF2L SYNGR1 TXNIP CNP AKAP1 UFM1 KCNH6 NFATC2IP DOK1 POLN USP22 FER1L5 TRIO PFKFB3 ABCG1 SLC1A5 NRXN2 QTGAL ZNFX1 TLR9 FLAD1 CPT1A CLUH LGALS3BP CHLSN CFL2 PILRA MYO5C
